Gene lists read by software from the paper's tables and supplementary files (Rummagene). Names were converted to human gene symbols, whatever the organism studied; row order is not kept.

Genes (74): ITK, TDRD1, ARID1B, IMPDH2, JAK3, TFE3, MUTYH, TET1, KIT, KDM6B, ALK, TERT, CSF1R, NOTCH2, SMARCA4, ERBB3, TSC2, STAT5B, DICER1, MSH2, MCM2, NCOR1, CARD9, PTPRD, RPTOR, STAG2, H3-3A, AXIN1, SDHC, APC, IRF4, TRIP11, CHD3, TAL1, PAX5, PIK3C2G, ARID2, CNTRL, PTCH1, SUZ12, HPS5, SH3RF1, CDT1, PRF1, AURKA, PIK3CB, AXIN2, CHD9, KDM5C, BRIP1, ARID1A, ATRX, BCL11B, RAD51C, TCEA1, BCOR, CNOT3, FANCA, DNMT1, SETD2, CDKN2A, TET2, MAPK1, EPHB1, SPEN, ERCC4, RASA1, KCNU1, HES4, BUB1B, FANCE, TNFRSF14, NFIB, NOTCH1
Column: 13073_2016_389_MOESM5_ESM.xlsx-VOUS-Unnamed_6

Paper: PMC5180407
